Paper: PMC7087457
Gene lists read by software from the paper's tables and supplementary files (Rummagene). Names were converted to human gene symbols, whatever the organism studied; row order is not kept.

Column: 2317-6385-eins-18-eAO5294.nxml--TLR
Caption: A expressão de TLRs nos linfócitos Treg obtidos do fluido peritoneal foi resumida na **tabela 2**  Expressão de receptores do tipo Toll por linfócitos T reguladores peritoneais de pacientes com endometriose e controlesTLRTLR1TLR2TLR3TLR4TLR5TLR6TLR7TLR8TLR9
Genes (9): TLR3, TLR2, TLR6, TLR7, TLR8, TLR9, TLR5, TLR1, TLR4
